Source: Rummagene, which extracts columns of genes from supplementary tables. Genes are given as human symbols even where the study used another organism, and not in the table's order.

Genes (20): C5, CCL2, CCL3, CCL4, CCL5, CXCL1, CXCL10, CXCL11, CXCL12, CXCL13, CXCL2, CXCL9, IL13, IL17A, IL2, IL3, IL4, IL6, IL7, TREM1
Column: fncel-13-00006.nxml--Cytokines_Chemokines
Caption: g/kg/day ethanol groups. Thirty-three cytokines/chemokines were detected using the cytokine array (Figure 6 and **Table 2**)  Effect of ethanol consumption on cytokines and chemokines in the cerebrum before and following a 90-min middle cerebral artery occlusion (MCAO)/24-h reperfusionIL-1αIL-2IL-3IL-4IL-6IL-7IL-13IL-16IL-17IL-23TNFαG-CSFM-CSFsICAMC5aTREM-1IFN-γCCL2CCL3CCL4CCL5CXCL1CXCL2CXCL9CXCL10CXCL11CXCL12CXCL13

Paper: PMC6396710
